Paper: PMC7115052
Source: Rummagene, which extracts columns of genes from supplementary tables. Genes are given as human symbols even where the study used another organism, and not in the table's order.

Column: BMRI2020-1497175.nxml--Chemokines
Caption: receptors and key functions of these chemokines in the context of AD milieus in **Table 1**  The receptors and function properties of chemokines in atopic dermatitisRANTESMCP-2MCP-4TARCPARC, DC-CK1MDC
Genes (6): CCL13, CCL17, CCL18, CCL22, CCL5, CCL8
